Gene lists read by software from the paper's tables and supplementary files (Rummagene). Names were converted to human gene symbols, whatever the organism studied; row order is not kept.

Genes (35): RMC1, MAP2K4, RGS5, CXXC4, CARD11, GATA3, SLC1A1, RNF44, ITGA7, TNFAIP2, TESK1, ADAMTS1, METTL21A, FGF13, DUSP16, C19orf18, CLEC18A, INPP4A, ARVCF, ERO1B, IL24, CYP2A6, METTL1, RPS6KA2, FRAS1, ANKS6, AMOT, F8A3, PGLYRP2, DCLRE1A, P3H2, PTPN4, CLCC1, GLIS2, NOP58
Column: 41392_2023_1511_MOESM2_ESM.xlsx-E6b_Regulatory_unit_top_genes-Unnamed_945
Caption: to various clusters using well-established sets of marker genes (Fig. 3c and Supplementary Data **1**)  Supplementary Data 1

Genes (43): BRCA2, MFAP5, SFMBT1, ZNF92, EVL, DCAF1, SPMIP4, PLK4, SRSF10, SLC35E2B, CAPRIN2, CHML, AKT2, PRPF3, MBD5, CEP152, ADAMTS4, CEP128, ZBTB21, BRAP, XRCC2, CWC25, TMSB15B, ERCC6L, CEP295, CDC7, HSPA4L, DHX16, TMEM156, ZNF799, NR2C1, CIP2A, ZNF546, ST8SIA1, FOXN4, CLDN12, SSX2IP, ZNF318, KIAA0586, KIF24, NUDT13, SASS6, EZH2
Column: 41392_2023_1511_MOESM2_ESM.xlsx-E6b_Regulatory_unit_top_genes-Unnamed_946
Caption: to various clusters using well-established sets of marker genes (Fig. 3c and Supplementary Data **1**)  Supplementary Data 1

Genes (37): GPR85, SGPP1, ANKRD53, SPOCK1, C8B, ZNF234, AXL, MSANTD3, EXOC8, DISP1, CRLF1, CCNB1, RNF182, GPR155, JMJD6, NPW, CGAS, GSN, OR1M1, ZNF736, SLC38A9, ZNF529, CDIP1, FCSK, APOBEC3F, MYRIP, MSX1, MEGF10, CYP2U1, CINP, SLC9A6, SLC1A7, RAB12, CLU, TMOD2, ACKR3, SATB2
Column: 41392_2023_1511_MOESM2_ESM.xlsx-E6b_Regulatory_unit_top_genes-Unnamed_947
Caption: to various clusters using well-established sets of marker genes (Fig. 3c and Supplementary Data **1**)  Supplementary Data 1

Genes (44): MREG, TOX3, LXN, TBC1D8B, GPX8, CDKL3, NHERF2, KCNK2, PTGFR, FOXA3, AEN, CEACAM6, XBP1, GALNT6, TENT5C, PPP1R16B, ZNF567, RGS7BP, LMO3, PRR15, CHP2, MID2, ISL1, RUFY3, GALNT7, GRAMD2B, MUC5B, PPP1R9A, PDE8B, TLCD5, CLEC16A, TMEM213, GOLM1, DCAF4, GAS1, C3, SLC25A12, SLC4A4, TTC3, FCGBP, ZFP14, CCDC149, TGM2, SAV1
Column: 41392_2023_1511_MOESM2_ESM.xlsx-E6b_Regulatory_unit_top_genes-Unnamed_948
Caption: to various clusters using well-established sets of marker genes (Fig. 3c and Supplementary Data **1**)  Supplementary Data 1

Genes (39): P2RY1, CD22, USP14, PSMC4, NFKBID, TMC8, OASL, CYTIP, C8B, PNOC, SLIT3, LPAR5, RAPGEF1, PXDN, OTULIN, LTB, GLB1L, PARP15, CACNA2D4, DPYSL3, ACSL4, YWHAQ, AOC3, RASA1, SLC16A6, FAM170B, ANO10, DOCK7, XRCC4, WDFY1, RAP2A, ROBO3, MS4A1, NMB, CD79B, CD3D, TMEM255A, ATP13A3, TTC39B
Column: 41392_2023_1511_MOESM2_ESM.xlsx-E6b_Regulatory_unit_top_genes-Unnamed_949
Caption: to various clusters using well-established sets of marker genes (Fig. 3c and Supplementary Data **1**)  Supplementary Data 1

Genes (32): MPND, VEGFC, GTF3C5, CDR2L, STYK1, SFXN4, FKTN, STRA6, MAP2K5, PHKA2, POLR3B, GLTPD2, CHRM1, TEX22, CIMAP1C, ZNF571, GLI3, SWSAP1, PEBP4, KIAA1958, SMO, ZNF691, FAM177B, RAD17, ANAPC1, MEIS1, ASIC1, DCAF15, FAM110C, GHDC, KRT2, CRTC2
Column: 41392_2023_1511_MOESM2_ESM.xlsx-E6b_Regulatory_unit_top_genes-Unnamed_950
Caption: to various clusters using well-established sets of marker genes (Fig. 3c and Supplementary Data **1**)  Supplementary Data 1

Genes (45): IMPG2, MATN4, ZC3HC1, FOLR1, ARHGAP45, NPIPB4, ANKK1, TLCD1, NTF3, ARG2, ZNF771, PI3, CRYBB3, GIMAP5, ELP2, USHBP1, KLF15, EVPLL, RAPGEF6, NIF3L1, KIF26A, GUCY1A1, AMPD2, BLNK, GTF2F1, SATB2, CAPN15, CXCR3, CHN2, ENDOD1, DST, KRI1, CHST12, CLU, SLC22A14, PRICKLE3, PGAM5, MIA, SLC22A17, FXYD2, CATSPERE, RERGL, PPP1R13L, EOLA1, RTKN
Column: 41392_2023_1511_MOESM2_ESM.xlsx-E6b_Regulatory_unit_top_genes-Unnamed_951
Caption: to various clusters using well-established sets of marker genes (Fig. 3c and Supplementary Data **1**)  Supplementary Data 1

Genes (41): TNIP3, SAPCD2, ADM, FCRL6, COL27A1, C16orf89, ZNF136, VNN1, GATA3, PTGS2, XYLB, TMEM132A, GNA12, ADRA2A, GATB, PRRX2, VWA7, MBNL2, TIGD6, TMEM52, CCDC9B, CDKN1A, PIGA, APOLD1, KCNMB3, FGF7, ANKLE1, C2CD3, DCAF4, ACAP1, DHRS13, RNF217, PAQR6, SLC6A14, PLAT, AHRR, ATP11A, FCSK, COL1A1, SPINDOC, PLAGL1
Column: 41392_2023_1511_MOESM2_ESM.xlsx-E6b_Regulatory_unit_top_genes-Unnamed_952
Caption: to various clusters using well-established sets of marker genes (Fig. 3c and Supplementary Data **1**)  Supplementary Data 1

Genes (43): AIRIM, CA3, FRMD4A, LURAP1L, ACSS3, ZNF667, GDA, TRMT2B, JUN, ATF3, CNIH3, ALKAL1, S1PR4, TRIM13, ZSCAN9, FAM181A, ATG4D, TNNT3, AR, KLF10, XYLT1, ACSL4, FST, ZNF563, IL1R1, RBAK-RBAKDN, TOPORS, TMEM177, SCD5, WDR91, NEUROD2, SLC34A2, SPTSSB, NRBF2, GOLGA1, CHERP, KLHL13, CIAPIN1, ARID5A, LCMT2, CHP2, RPAP2, TET3
Column: 41392_2023_1511_MOESM2_ESM.xlsx-E6b_Regulatory_unit_top_genes-Unnamed_953
Caption: to various clusters using well-established sets of marker genes (Fig. 3c and Supplementary Data **1**)  Supplementary Data 1

Genes (47): SORBS2, SESTD1, ZNF200, SHC2, SOSTDC1, RFTN1, DUOX2, AKIRIN1, QTGAL, SLC35A3, NCOA3, KMT2C, ZBTB16, COBLL1, CREBRF, APOL1, TMEM161B, MFAP3, MPPE1, IMPA1, ADGRF1, TRRAP, ZNF862, STAT1, ZNF217, ZNF280C, CNST, RNF213, IGFBP3, MIB1, ARAP2, TMEM184C, MED9, GCLC, PARP14, RESF1, TET2, GBP3, C2CD2, PLCG1, SMCHD1, DIP2A, TLE4, CLASP1, TEX22, ISG20, CYP4F3
Column: 41392_2023_1511_MOESM2_ESM.xlsx-E6b_Regulatory_unit_top_genes-Unnamed_954
Caption: to various clusters using well-established sets of marker genes (Fig. 3c and Supplementary Data **1**)  Supplementary Data 1

Genes (38): P2RY14, IRAK1BP1, FBN1, BTBD9, DACT2, FAM3C, ITGA7, PIEZO1, CENPP, LRFN3, FAM228B, NRP2, PAGE5, CTNNB1, CRACDL, PKHD1, CFD, PFN4, ANKRD40, MSR1, RFX8, COXFA4L2, ZNF526, TALDO1, ITGBL1, CDA, THSD4, EML6, RGS5, KIF26A, NUDT11, CCN5, TRERF1, THNSL1, GDA, SACK1D, KCNMA1, KRT17
Column: 41392_2023_1511_MOESM2_ESM.xlsx-E6b_Regulatory_unit_top_genes-Unnamed_955
Caption: to various clusters using well-established sets of marker genes (Fig. 3c and Supplementary Data **1**)  Supplementary Data 1

Genes (37): STAG3, VXN, HNF4G, CDKL3, DUSP26, FAM20C, ACP7, BBC3, SHOC1, HEY2, HPX, CRISPLD1, XKRX, NELL2, CCDC13, C17orf75, IFT54, ADCY9, SMYD5, IRAG2, GBF1, LDAH, NUP160, SLC13A4, TRABD2A, CRB1, ZNF607, HSF2, URB2, AKAP12, DDX47, ANKRD44, HRK, NNAT, ZFHX2, GATA6, CDK8
Column: 41392_2023_1511_MOESM2_ESM.xlsx-E6b_Regulatory_unit_top_genes-Unnamed_956
Caption: to various clusters using well-established sets of marker genes (Fig. 3c and Supplementary Data **1**)  Supplementary Data 1

Genes (43): GALNT13, CREBZF, MED13L, ZNF280D, AFAP1L1, CCDC184, VIRMA, GABPB2, NPIPA5, ROCK2, SNED1, CDIN1, BCO2, TCP11, TTC23L, VPS13B, PRDM2, FGF11, CRLF1, ROR2, PDE7B, SETD2, ZNF614, SMARCA5, KLHL22, ZNF33A, MUS81, ZNF33B, LGSN, KPNA5, PLCL2, LRP4, ZBTB41, CIMIP2A, NAA30, GAS7, MC1R, PBRM1, SLCO3A1, SERPINB10, NCS1, GPR156, CYP2S1
Column: 41392_2023_1511_MOESM2_ESM.xlsx-E6b_Regulatory_unit_top_genes-Unnamed_957
Caption: to various clusters using well-established sets of marker genes (Fig. 3c and Supplementary Data **1**)  Supplementary Data 1

Genes (35): TBC1D19, TCEAL7, POC1B, QPCTL, PRAM1, PLSCR4, RANBP17, PC, ANO7, CEP72, ZBTB40, MTMR2, CHRNA10, FSD1, CYP2W1, ASB7, ZNF782, FRMD3, MTRF1, RAB3GAP1, ZBTB26, TRMT5, TCAF2, CDH12, GNA14, RNF17, CCDC61, KIAA0319, NHLRC2, EFCAB12, PIK3CG, CLEC10A, ZC2HC1B, IL17RC, TBK1
Column: 41392_2023_1511_MOESM2_ESM.xlsx-E6b_Regulatory_unit_top_genes-Unnamed_958
Caption: to various clusters using well-established sets of marker genes (Fig. 3c and Supplementary Data **1**)  Supplementary Data 1

Genes (38): SPATA2L, ZNF254, MXRA5, ZNF865, PRR12, RBM4B, GNE, POU5F2, IDO1, KIF15, INTS4, PTCH1, PPIP5K1, ZNF713, MDGA1, C11orf24, COL18A1, SLITRK5, IL12A, MRGBP, ZXDB, IKZF5, MVB12B, GBP5, ARHGEF26, KCNJ16, ING3, LRCOL1, ZNF454, OSGIN2, GSDMC, PROCA1, RPRD1B, TTC9C, TOR2A, DUOXA2, ANKRD65, BIRC7
Column: 41392_2023_1511_MOESM2_ESM.xlsx-E6b_Regulatory_unit_top_genes-Unnamed_959
Caption: to various clusters using well-established sets of marker genes (Fig. 3c and Supplementary Data **1**)  Supplementary Data 1

Genes (41): PDS5B, PCMTD2, REXO1, BRD1, NBEAL2, MANEA, RIC1, TMC6, RAB33B, FAM209B, MAP2K7, APOL1, MMAA, CCL18, CHST6, SGSM2, VIL1, CACNB1, TMPRSS5, LYG2, TTPAL, CEACAM7, ALG2, DUOX2, PLCD3, NKAPL, ZNF532, SLC9A7, CSNK1G2, HDAC7, ATP13A4, LSM14B, C7, VCPKMT, ZNF777, PLAG1, MLXIPL, HDAC11, NKRF, WWP2, TTI2
Column: 41392_2023_1511_MOESM2_ESM.xlsx-E6b_Regulatory_unit_top_genes-Unnamed_960
Caption: to various clusters using well-established sets of marker genes (Fig. 3c and Supplementary Data **1**)  Supplementary Data 1

Genes (38): GTF2IRD1, CCDC9, MESP2, P3H2, TNIK, PTGDS, MARS2, TAB1, ZNF594, ZNF282, ZFYVE1, ZNF836, FITM1, ERV3-1, NR1D1, UTP15, RHOBTB1, RABGGTA, AGPAT3, MGA, PIP4K2B, TMEM52B, MIER2, PAOX, SLC1A2, CLSTN3, PCDHB3, RAB12, ALOXE3, CDPF1, SULT1E1, KIF7, RBMS3, CENPP, CAMKK1, GPHRA, AMPD2, ZNF75D
Column: 41392_2023_1511_MOESM2_ESM.xlsx-E6b_Regulatory_unit_top_genes-Unnamed_961
Caption: to various clusters using well-established sets of marker genes (Fig. 3c and Supplementary Data **1**)  Supplementary Data 1

Genes (43): CAMKMT, TMTC2, CREB5, RTL8B, SHCBP1, PRB3, BTBD8, MUC7, ANKRD13D, DDX43, NOTCH4, B4GALT3, PTX3, CSTF2T, PTER, ZNF143, FKBP5, TNR, CXCL10, GRIP1, P2RY1, SAMTOR, PAPOLG, HIVEP1, ZFP14, SUV39H1, SOSTDC1, TM9SF1, RBM18, LDB1, SLC26A6, UTP14A, TGFBR1, VIRMA, FAM177B, FAM184B, CEP85L, AMMECR1, SFTA2, SPRED1, PLN, DDX31, ZNF700
Column: 41392_2023_1511_MOESM2_ESM.xlsx-E6b_Regulatory_unit_top_genes-Unnamed_962
Caption: to various clusters using well-established sets of marker genes (Fig. 3c and Supplementary Data **1**)  Supplementary Data 1

Genes (33): AMPD2, KRT23, ELMO1, PHF13, ZBTB9, LHCGR, HROB, NDUFAF7, C4orf46, ABAT, LGALS7, PRKD1, ABITRAM, NRSN2, FAM163A, PSMD10, HSPA1L, TMEM69, TARS2, POU2AF2, WDR5, SLC35E4, AP3S2, CCDC77, LRP2BP, CBY1, PFN4, BAIAP3, UBR7, NUDT10, PROC, ADGRG2, EME1
Column: 41392_2023_1511_MOESM2_ESM.xlsx-E6b_Regulatory_unit_top_genes-Unnamed_963
Caption: to various clusters using well-established sets of marker genes (Fig. 3c and Supplementary Data **1**)  Supplementary Data 1

Genes (43): RBFOX3, HDAC9, CRYZ, ANKRD36, FAHD2B, TRIM31, EPS8, RIPOR1, COL17A1, TMCC3, CDA, SHH, SAA1, WRN, CCK, NAA60, CXCL1, CCDC112, PAGE5, TNFAIP3, PON3, ABCG2, PCDH9, TNFRSF13B, CXCL6, SMAD9, ICOS, CLCA2, C3orf52, FGF13, RNF17, KBTBD8, IL12RB1, MYO1B, SAA2, TMEM47, ALKAL1, ZNF683, SHROOM1, ANKRD36C, CYP2C18, PRB3, ADRA2A
Column: 41392_2023_1511_MOESM2_ESM.xlsx-E6b_Regulatory_unit_top_genes-Unnamed_964
Caption: to various clusters using well-established sets of marker genes (Fig. 3c and Supplementary Data **1**)  Supplementary Data 1

Genes (41): LRRC40, UNC119, CYP2U1, CAPG, MYO1F, BAALC, RAB6B, ZNF471, TDRD9, ARL11, SPTBN5, TANGO2, NOTCH1, CFAP141, RAB5C, C19orf38, CYP39A1, CLIP4, SIN3B, SLC1A2, ASIP, FLVCR2, THEM6, NECAB1, CD63, MPI, DNER, DIO1, TTI2, PGM5, RNF175, LRRK1, IFFO1, LTB, CHST14, AMDHD2, FDX1, ZBTB33, TRPM7, ZNF563, COLEC12
Column: 41392_2023_1511_MOESM2_ESM.xlsx-E6b_Regulatory_unit_top_genes-Unnamed_965
Caption: to various clusters using well-established sets of marker genes (Fig. 3c and Supplementary Data **1**)  Supplementary Data 1

Genes (44): SMARCD3, L3MBTL2, APBA2, FERRY3, ENAH, RALGAPA1, CEP112, CCDC136, MYO1E, TMC5, VSTM2L, SLC9A2, CCDC80, PPP2R1B, CCDC69, KIF3B, CCDC190, ZNF106, DNAJC25, SNX21, PROM1, CDC14A, EZR, KATNIP, OSGIN1, PTPRN2, SAMTOR, ANKZF1, TMPRSS5, NFE2L1, COBL, ACOX3, CCDC24, MAPK10, BCO2, UBE3D, POU5F1B, RAB26, MUC16, ICA1L, IFT80, CRY2, SLC44A4, BNIP1
Column: 41392_2023_1511_MOESM2_ESM.xlsx-E6b_Regulatory_unit_top_genes-Unnamed_966
Caption: to various clusters using well-established sets of marker genes (Fig. 3c and Supplementary Data **1**)  Supplementary Data 1

Genes (36): FUT3, ABCA9, ATG2B, ABCC10, P2RY13, IFNG, PIK3R4, BLOC1S3, MICAL2, SLC17A3, FBXL8, PCYOX1L, KISS1, ZFYVE9, LRP3, EPM2AIP1, SUCLA2, CFAP47, LPAR1, WARS1, CD1C, ALDOB, NPAS1, SLC25A45, DEPDC5, PFKFB4, MUC2, USP49, C4orf36, VSTM4, SATB2, BBS1, SPDEF, PRSS36, SLC7A6, PTPRM
Column: 41392_2023_1511_MOESM2_ESM.xlsx-E6b_Regulatory_unit_top_genes-Unnamed_967
Caption: to various clusters using well-established sets of marker genes (Fig. 3c and Supplementary Data **1**)  Supplementary Data 1

Genes (38): ATXN7L3, AKR1B10, RAB3IL1, KRT6A, ODC1, ZFYVE1, GTF2H2, ATF6, ZNF513, TSPAN5, RSPO1, SLC7A11, ZNF710, QPCT, TRIM35, DVL2, RELL2, PCDH7, ADGRG7, PYROXD1, NAPB, ENTPD7, PLEKHA8, CXCL11, CPT2, P2RX4, ANKFY1, MUC13, EMP3, PI3, MXRA5, DEFB1, FBXL20, LYPD3, TGFB3, TNPO2, MTRF1, ATP6V0D2
Column: 41392_2023_1511_MOESM2_ESM.xlsx-E6b_Regulatory_unit_top_genes-Unnamed_968
Caption: to various clusters using well-established sets of marker genes (Fig. 3c and Supplementary Data **1**)  Supplementary Data 1

Genes (42): IGFBP6, RFWD3, SLC16A8, SEMA3G, LYG2, HAAO, LAMP3, MB21D2, CCDC184, TRPM3, OLFM1, LETMD1, CENPP, LAMB3, ZNF541, TMEM222, KMT5A, APOL3, PERM1, TENM2, COL17A1, OGFOD1, ITGA7, APOBR, ZBTB48, NFS1, LSAMP, RBP5, RBL1, ZFP91, MMP28, RABGEF1, KANSL2, ITGA3, SLC25A28, PLEKHA4, TIMELESS, DGAT2, UPK1A, ZFP69B, MTERF2, CD320
Column: 41392_2023_1511_MOESM2_ESM.xlsx-E6b_Regulatory_unit_top_genes-Unnamed_969
Caption: to various clusters using well-established sets of marker genes (Fig. 3c and Supplementary Data **1**)  Supplementary Data 1

Genes (33): ZNF600, ZFP30, TTC36, PI4K2B, TWSG1, ZBTB48, ACP3, NDUFAF5, ZNF585B, VPS9D1, ADARB2, PCDH20, CRADD, GNAI1, USP20, PML, ANKRD36, DMGDH, ADAP1, MAST3, RUFY2, ZNF212, SERTAD1, ZWILCH, CHN2, MAPK9, ZBTB3, CGAS, MLST8, H4C3, SNRNP48, BICD2, MIX23
Column: 41392_2023_1511_MOESM2_ESM.xlsx-E6b_Regulatory_unit_top_genes-Unnamed_970
Caption: to various clusters using well-established sets of marker genes (Fig. 3c and Supplementary Data **1**)  Supplementary Data 1

Genes (37): TRPV6, CEACAM6, SREBF1, STAT5B, GPAM, FAT4, KHDC1L, TYSND1, ZCCHC3, NAB1, CAMK2N1, HELQ, ZNF627, CCL20, ASAH2, MMEL1, HS3ST3B1, TBC1D13, CFB, TMOD1, SAMTOR, TMEM245, FBXO31, SBK1, MUCL1, BIN3, TCP11L2, ACOX2, RBPMS2, PGAM2, MIEF2, KLHL31, EFCAB3, ARHGAP10, DGKG, RECQL5, ARIH1
Column: 41392_2023_1511_MOESM2_ESM.xlsx-E6b_Regulatory_unit_top_genes-Unnamed_971
Caption: to various clusters using well-established sets of marker genes (Fig. 3c and Supplementary Data **1**)  Supplementary Data 1

Genes (32): ZNF250, IL1R2, GJA1, KCTD17, ALG8, CNIH3, C1orf50, ZNF443, CDIP1, CD200, ZNF224, ID3, FAM110D, SALL2, FRMD3, GSN, ZNF436, TAMALIN, WDR4, CPXM1, SIGLEC14, DSN1, CDH23, F13A1, RADX, ZNF48, THY1, ADM5, AQP7, WDR17, CDCA7, CEP97
Column: 41392_2023_1511_MOESM2_ESM.xlsx-E6b_Regulatory_unit_top_genes-Unnamed_972
Caption: to various clusters using well-established sets of marker genes (Fig. 3c and Supplementary Data **1**)  Supplementary Data 1

Genes (39): WARS1, ZXDC, ZNF658, XRCC2, SMARCAD1, DPY19L1, LBR, VPS11, ZMYM4, NUP153, ZNF839, ZBTB6, CR1L, RILPL1, CPSF2, ZNF704, ANXA2R, NEDD1, UST, KIAA0753, RBAK, ZNRF2, GMNC, PCGF6, KPTN, TRIM36, GAB1, ATG16L1, SUZ12, CCNI2, ECM2, POMT1, KLHL21, SEMA6A, SLC6A4, XPO1, HEATR3, PYGL, PPP3R1
Column: 41392_2023_1511_MOESM2_ESM.xlsx-E6b_Regulatory_unit_top_genes-Unnamed_973
Caption: to various clusters using well-established sets of marker genes (Fig. 3c and Supplementary Data **1**)  Supplementary Data 1

Genes (36): ATP1A4, JAM3, FRY, ADAMTS4, IQGAP3, CCDC85A, TBC1D15, PIWIL4, KCNMB1, RHBG, ZNF423, KLRC2, IFNG, CXCR3, APH1B, SLC23A1, NCR3, RASGRF2, CD93, DACH1, CNTNAP3B, ZBTB25, MROH9, PF4V1, CD3D, C1QTNF9, PAAF1, NFATC2, GASK1B, NFIB, CXCR6, DDX3Y, GJA1, ZNF436, NRGN, DDR2
Column: 41392_2023_1511_MOESM2_ESM.xlsx-E6b_Regulatory_unit_top_genes-Unnamed_974
Caption: to various clusters using well-established sets of marker genes (Fig. 3c and Supplementary Data **1**)  Supplementary Data 1

Genes (45): GCLM, CYP3A5, PLAU, UTY, TRIM31, CHD2, TNFRSF10D, IGFBP3, LIPH, KCNK1, OCA2, JARID2, SLK, TOM1, GTF2H2, REL, KRT23, GCLC, COBL, AKR1C2, SMCHD1, PMAIP1, C3orf52, ANKRD36C, BAZ1A, EID3, MAPK6, LDB1, EPS8, TIRAP, SLC7A11, KDM3A, CLOCK, INTS8, ASPHD2, GABRE, CYP2D6, PLEKHM2, TXNRD1, LMO7, SGK1, TMEM106B, MALT1, PRDM1, LRRC4
Column: 41392_2023_1511_MOESM2_ESM.xlsx-E6b_Regulatory_unit_top_genes-Unnamed_975
Caption: to various clusters using well-established sets of marker genes (Fig. 3c and Supplementary Data **1**)  Supplementary Data 1

Genes (38): SLC38A5, C1orf56, PRXL2A, PTPRG, GID8, FGFRL1, MARVELD1, CAMK2B, ZNF441, ARGFX, SMARCA1, TRNT1, SCAF4, FOXI2, TERF2IP, SERPINF2, H1-1, CIDEB, KCNJ2, ADH5, CCBE1, TMEM108, ATP1B3, MDM4, NFKB2, HIF1A, LBR, C1orf50, NUDCD1, RAC3, TMEM116, RNF215, PERM1, PLEKHG4B, EIF3CL, SLC9A9, KEL, FERRY3
Column: 41392_2023_1511_MOESM2_ESM.xlsx-E6b_Regulatory_unit_top_genes-Unnamed_976
Caption: to various clusters using well-established sets of marker genes (Fig. 3c and Supplementary Data **1**)  Supplementary Data 1

Genes (39): ZNF566, STX1A, RHOBTB1, ATP6V0A2, THRB, ZBTB44, SLC12A6, TMEM143, NPIPA1, NOS2, C5orf24, AR, CCDC92, TMEM171, SLC25A44, DIP2C, CRY1, OBSCN, UFSP1, MCPH1, GPHN, DORIP1, JAK2, POLR3A, TRIM73, ZNF707, HIF1AN, LMBR1, PHLPP2, SLC10A5, KIFBP, NISCH, HIP1, TRAPPC13, MTNAP1, LRRC2, GPR153, ATF1, TSPOAP1
Column: 41392_2023_1511_MOESM2_ESM.xlsx-E6b_Regulatory_unit_top_genes-Unnamed_977
Caption: to various clusters using well-established sets of marker genes (Fig. 3c and Supplementary Data **1**)  Supplementary Data 1

Genes (42): ALG1, WDR43, PRICKLE1, PDE1A, PRXL2A, KCNMA1, ACCS, TSPYL5, PELP1, AIF1L, WNT4, UNC13B, EBF4, PRMT2IP, FAXDC2, ZNF512, SULT1E1, PPP1R3E, FMO1, BIVM, HEATR6, SETD3, ANXA9, ZNF81, LRRC8B, BTBD2, MCM6, INTS15, FCMR, ANO9, MAL, DTNA, C2orf80, AMIGO1, SELL, CHD5, IVL, SLC39A13, HYAL1, DNM1, SEC16B, ERLIN2
Column: 41392_2023_1511_MOESM2_ESM.xlsx-E6b_Regulatory_unit_top_genes-Unnamed_978
Caption: to various clusters using well-established sets of marker genes (Fig. 3c and Supplementary Data **1**)  Supplementary Data 1

Genes (37): CACNA2D3, PCED1B, MAOB, ALDH5A1, CACNB4, GRAP, IL33R, PNLDC1, TPH1, MAP2K6, RCC1L, POLE4, HPS6, SLX1A, FBXW8, ZNF654, MUTYH, FGFR1, ZNF385A, EMD, CRX, PGPEP1, APPL1, THEM5, TCEAL4, OLFM2, GSTT1, GPATCH1, CDNF, ING4, ZDHHC8, SHBG, PTN, SLC18B1, PARD6A, SLC6A15, TRMT10B
Column: 41392_2023_1511_MOESM2_ESM.xlsx-E6b_Regulatory_unit_top_genes-Unnamed_979
Caption: to various clusters using well-established sets of marker genes (Fig. 3c and Supplementary Data **1**)  Supplementary Data 1

Genes (49): CYB561, GNAS, ZC3H6, PLEKHS1, NSUN4, WNK1, METTL15, NEK9, SLC27A1, KPNA6, GFOD2, PLCB4, SART1, MTURN, FOXO1, RXRA, CLASP1, LRRC8B, SPIDR, RHOU, SFI1, ZNF106, RNFT2, MLXIP, EPN2, ARHGEF28, SLC12A7, TRIM23, ZNRF2, PWWP2B, LPGAT1, TMF1, KIF3B, ZKSCAN1, AGAP6, CYB561A3, KIAA1549, CRAMP1, INPP5B, KMT5C, SELENOW, CMTM4, MFSD6, ENAH, ATXN2, MAGI1, NEK4, VPS39, SCAMP1
Column: 41392_2023_1511_MOESM2_ESM.xlsx-E6b_Regulatory_unit_top_genes-Unnamed_980
Caption: to various clusters using well-established sets of marker genes (Fig. 3c and Supplementary Data **1**)  Supplementary Data 1

Genes (48): RETN, AFG1L, PTPN12, SLC19A1, DPYS, CPED1, RIGI, SLC1A3, C16orf86, PRSS22, TMED5, ATF5, IFIT2, RASGRP3, IFI44L, TLR7, DGKG, NRIP1, CYRIA, SAMD9L, SASH3, TMEM170B, TASL, ZC3HAV1, TRMT1, GPRIN3, DGKQ, BHLHE41, ISG15, METTL22, SETX, BRSK1, SPAST, MMD, ARMCX1, AKAP8L, RASSF3, ICOS, POLK, PGLYRP4, NCEH1, TDRD9, RAB29, SLFN11, PIK3CB, OSBPL1A, DENND4C, ZNF470
Column: 41392_2023_1511_MOESM2_ESM.xlsx-E6b_Regulatory_unit_top_genes-Unnamed_981
Caption: to various clusters using well-established sets of marker genes (Fig. 3c and Supplementary Data **1**)  Supplementary Data 1

Genes (39): DDIT4L, ZNF740, RMC1, UGT1A6, C1GALT1, C2CD4D, NUAK2, AXDND1, NOMO1, ACSL4, TRMT44, CARNMT1, MCTP1, CAVIN2, SLC5A8, IGSF6, THAP3, FUT1, TRPV3, HAPLN3, EARS2, RSPH10B2, MYL9, TIRAP, KRT2, BRSK1, ZMYM5, LIN52, FAF1, MOSPD2, ARMC7, MACIR, SP6, FANCE, GTF2H2C, GK, TAF2, C1orf216, KCND3
Column: 41392_2023_1511_MOESM2_ESM.xlsx-E6b_Regulatory_unit_top_genes-Unnamed_982
Caption: to various clusters using well-established sets of marker genes (Fig. 3c and Supplementary Data **1**)  Supplementary Data 1

Genes (38): RNF224, SECTM1, PDPR, ZNF695, SLC6A9, DOK3, MED10, DXO, SLC10A3, KRT14, TMC8, LY6G5C, CHST1, SLC28A2, PATL2, SMC1A, PDE1A, CBY1, NLN, PCTP, CRYGS, BDH2, RAD9B, DNAJB2, EXOSC5, PPM1M, STK32A, KCNK7, SNAPC5, ANGPT1, TMEM132A, MCM2, LAS1L, HMCES, TTC27, KCNMB1, S1PR5, RCL1
Column: 41392_2023_1511_MOESM2_ESM.xlsx-E6b_Regulatory_unit_top_genes-Unnamed_983
Caption: to various clusters using well-established sets of marker genes (Fig. 3c and Supplementary Data **1**)  Supplementary Data 1

Genes (35): NRG4, TFAP2E, PLIN3, SPMIP4, UBTD2, SCN1B, SHPK, CPNE7, IRF9, NKAIN2, SLC45A3, DMXL1, CITED1, CWF19L2, SPRTN, GYS1, HSD17B3, ZNF738, EDARADD, GPHN, WASL, CCDC116, LMO1, DAPK2, JCHAIN, MST1R, DENND10, ZNF213, INTS15, PPP2R5D, FOXO4, SUCLA2, ZNF436, DOLK, HNRNPUL2
Column: 41392_2023_1511_MOESM2_ESM.xlsx-E6b_Regulatory_unit_top_genes-Unnamed_984
Caption: to various clusters using well-established sets of marker genes (Fig. 3c and Supplementary Data **1**)  Supplementary Data 1

Genes (40): ZNF429, NDUFAF5, RSKR, ORC5, LGR6, C1QTNF3, GABRB3, PAIP1, DZIP3, RAB24, FRZB, ZNF415, HLA-DOB, PDE6B, CPXM2, WDR49, SYNC, RGS13, NUP37, RALGAPA1, CLP1, CFAP47, ATG4C, CILP, GTF2H2C, ABCA13, MED27, BICC1, EPHB3, SYT13, SNORC, EPHX4, CEP162, CPEB1, NINJ2, NOXRED1, IL10, ASB9, HCAR2, GDAP2
Column: 41392_2023_1511_MOESM2_ESM.xlsx-E6b_Regulatory_unit_top_genes-Unnamed_985
Caption: to various clusters using well-established sets of marker genes (Fig. 3c and Supplementary Data **1**)  Supplementary Data 1

Genes (41): WDR86, RANBP3, FNIP2, SFMBT1, CPNE2, C12orf43, CYGB, HDAC4, NKX6-1, DGKE, PLEKHG1, DLGAP1, IPCEF1, PGBD1, KIF26A, RP9, HOXB3, SESN3, LSG1, SLC25A46, SIX5, NAV3, HOXA4, RET, PGS1, ZNRF3, PLEKHF1, ZNF630, FLRT2, RCC1L, PMS1, TAF4B, ZNF549, PALB2, CD96, SIAE, E2F3, TNNC1, LIPT2, PPP2R3B, ZBTB20
Column: 41392_2023_1511_MOESM2_ESM.xlsx-E6b_Regulatory_unit_top_genes-Unnamed_986
Caption: to various clusters using well-established sets of marker genes (Fig. 3c and Supplementary Data **1**)  Supplementary Data 1

Genes (40): P2RX1, SLC23A1, GSDME, RSRC1, SMAD7, ZNF384, FFAR4, PLBD1, CES1, KDM8, TAF1, OTOA, RHOBTB2, SLC27A3, ST18, HLA-G, CDH7, MS4A2, KLHL29, AKAP12, R3HDM2, GLYATL1, ZNF485, TNFSF14, MAPRE2, SLCO4A1, CREB5, C11orf65, LRSAM1, CDKN2AIP, ANGPT4, AVPI1, PRRG1, CDK8, LEP, RAB20, LTK, NUP50, PRPF39, B3GNT2
Column: 41392_2023_1511_MOESM2_ESM.xlsx-E6b_Regulatory_unit_top_genes-Unnamed_987
Caption: to various clusters using well-established sets of marker genes (Fig. 3c and Supplementary Data **1**)  Supplementary Data 1

Genes (36): GLIPR1L2, ZFHX2, TMEM250, HMGCR, NMT2, POMT2, USP9Y, H2AC8, NEDD4, EGFL6, ZNF746, PNP, FAM120B, ZNF768, PLSCR2, ZNF775, TMEM65, P2RX6, WNK4, STRA6, MZF1, ZNF165, FTO, DNM1, MAGI2, ANGPTL5, POU5F1, STAR, SS18, GBP6, POMGNT2, SH3GL3, DNHD1, GP5, BAIAP3, ZKSCAN3
Column: 41392_2023_1511_MOESM2_ESM.xlsx-E6b_Regulatory_unit_top_genes-Unnamed_988
Caption: to various clusters using well-established sets of marker genes (Fig. 3c and Supplementary Data **1**)  Supplementary Data 1

Genes (44): SCML4, KLHL21, XCL2, ZNF684, CLCN7, IFFO2, TBX6, NR4A1, TIGIT, HEATR3, EGR3, NID1, BTG2, PLCXD3, CLUL1, ZP1, TNF, CACTIN, JUNB, ABL2, VGLL3, ZNF473, EGR1, RUBCNL, RGS1, FCER1A, ELF4, GNG2, TENT5B, NFKBIA, ZNF331, MS4A1, OVOL1, FOSB, CD69, PHLPP2, NR4A3, XCL1, ZNF217, EGR2, IFNG, NFKBID, PTPRE, PLK3
Column: 41392_2023_1511_MOESM2_ESM.xlsx-E6b_Regulatory_unit_top_genes-Unnamed_989
Caption: to various clusters using well-established sets of marker genes (Fig. 3c and Supplementary Data **1**)  Supplementary Data 1

Genes (35): GPR20, SPRTN, PELI3, CDC20B, CCDC93, ETV7, CCZ1B, RAB36, CEP78, ZSWIM3, PCNT, SUPT20H, ZNF550, ZBTB11, ERCC2, IDH2, VSIG10, DPH2, RIPOR3, NPFFR1, KLHL41, ATP11C, FST, KDM6B, IDH3A, RUMY1, CDK7, MBTPS2, LATS2, FBLN7, THSD7A, TCF7, TSLIG2, CD99L2, ZNF211
Column: 41392_2023_1511_MOESM2_ESM.xlsx-E6b_Regulatory_unit_top_genes-Unnamed_990
Caption: to various clusters using well-established sets of marker genes (Fig. 3c and Supplementary Data **1**)  Supplementary Data 1

Genes (46): STXBP5, ART5, CHRNA7, DEXI, TYRO3, SPOUT1, PSTK, NTRK1, IRAK2, SLC16A5, ZNF431, KIAA0040, SYMPK, CHKA, WDR72, SERPINA6, TEF, CDIPT, L3MBTL1, AADAC, C14orf93, ATG4D, MROH6, STARD5, TIMM22, MATCAP1, GKAP1, REEP4, WNK4, CDIN1, NR2C2AP, CASTOR1, CACNB3, C4BPB, TRPT1, PCLO, CIART, DBP, NR1D1, DDIT4, XPO7, KLHDC4, PIGB, REEP6, WNT3A, TMEM115
Column: 41392_2023_1511_MOESM2_ESM.xlsx-E6b_Regulatory_unit_top_genes-Unnamed_991
Caption: to various clusters using well-established sets of marker genes (Fig. 3c and Supplementary Data **1**)  Supplementary Data 1

Genes (41): APBB3, RNF8, RAF1, NFIX, SLC60A2, TRIM56, MYOM1, STAG2, FAM149B1, RNF224, SCFD2, LZTR1, INVS, KHDRBS3, ZFP14, PHF1, ELK1, TBC1D14, KMT2A, SF1, SF3A1, UPF3A, CPSF1, TIMM22, CTBP1, MNMIP1, TRMT10B, ZNF791, CHTF8, OBSCN, RFTN1, SHPRH, CD163L1, PIK3R4, USP34, ZBTB10, PNISR, CCNL1, DPF2, NFXL1, SHC1
Column: 41392_2023_1511_MOESM2_ESM.xlsx-E6b_Regulatory_unit_top_genes-Unnamed_992
Caption: to various clusters using well-established sets of marker genes (Fig. 3c and Supplementary Data **1**)  Supplementary Data 1

Genes (37): CHSY1, NPHP3, TTC39A, SERPINB9, CHIC1, PLCL2, GAB2, RPS6KL1, SEC23IP, ZNF684, ARHGAP6, CNNM3, SPATC1L, PHETA1, PHKA1, TXNDC16, SLC5A6, SHCBP1, TPST2, SLC25A21, MCM6, CIAO1, SPDL1, EXO5, POLE, TBC1D32, JADE2, INTS7, GARNL3, TNK2, HGD, PPP2R5D, PAPOLG, ERCC4, FN3KRP, MST1, GARIN1A
Column: 41392_2023_1511_MOESM2_ESM.xlsx-E6b_Regulatory_unit_top_genes-Unnamed_993
Caption: to various clusters using well-established sets of marker genes (Fig. 3c and Supplementary Data **1**)  Supplementary Data 1

Genes (43): MMGT1, TMEM161A, MACROH2A2, NTRK1, PPARGC1B, KRT15, MAGOH, MYNN, SNAI2, HYKK, RHOD, ZNF587B, SPOUT1, SLC26A7, CXCL14, COQ3, MTRFR, TRIAP1, KRT31, RBAK-RBAKDN, FIRRM, INKA2, GINS2, FIGNL1, CDC45, VWA8, QDPR, ROR2, CDC6, GJB2, P2RX5, NOC3L, KIF7, PHPT1, RTKN, VSNL1, NODAL, PSTPIP2, IL1R2, TP53I13, RPA1, FABP5, NFXL1
Column: 41392_2023_1511_MOESM2_ESM.xlsx-E6b_Regulatory_unit_top_genes-Unnamed_994
Caption: to various clusters using well-established sets of marker genes (Fig. 3c and Supplementary Data **1**)  Supplementary Data 1

Genes (35): P2RX6, FAM120B, ARSL, ADAMTS14, ZKSCAN3, TNNC2, PNP, TMEM65, ANGPTL5, POU5F1, SPIDR, FTO, GP5, HMGCR, AXDND1, ABCB10, STAR, WNK4, H2AC8, DNM1, PROX1, CLHC1, NMT2, SIK3, GLIPR1L2, MZF1, ZNF775, USP9Y, H4C12, HHATL, SH3GL3, MAGI2, HPX, ZNF768, ZFHX2
Column: 41392_2023_1511_MOESM2_ESM.xlsx-E6b_Regulatory_unit_top_genes-Unnamed_995
Caption: to various clusters using well-established sets of marker genes (Fig. 3c and Supplementary Data **1**)  Supplementary Data 1

Genes (38): TNFAIP8, SARS2, KCTD21, TOB2, PRKCQ, TWIST1, PLAT, HMCN1, TMEM225B, MAL, SERPINB7, MMP9, ZNF883, THSD1, LANCL3, ASB8, MYEF2, LTF, ZNF274, PPP3CA, ITFG2, CDK15, ZNF576, LYG2, CDK2, SMG6, APOBEC3H, ARMC1, SETMAR, PLEKHG5, GRTP1, DGCR8, SPANXN3, GNG4, CAMK4, PLEKHG4B, ZNF76, PRKCB
Column: 41392_2023_1511_MOESM2_ESM.xlsx-E6b_Regulatory_unit_top_genes-Unnamed_996
Caption: to various clusters using well-established sets of marker genes (Fig. 3c and Supplementary Data **1**)  Supplementary Data 1

Genes (38): PPCDC, PTCD3, SLC24A1, MAMSTR, ZMYM3, LRRC7, EFNA4, GRM7, CCZ1B, GCM1, FOXE1, RANGAP1, SOCS7, ZNF34, SLC28A2, TAF1B, PLEKHD1, PYCR2, STAC2, GPR155, ZNF675, RAC3, SPOCK3, NUDT10, LY6G5B, KISS1, FANCE, RHBDL1, TMSB4Y, LGSN, MED24, NDRG4, MEX3A, ST6GAL2, GSTM2, WNT10A, TBPL1, SCN2B
Column: 41392_2023_1511_MOESM2_ESM.xlsx-E6b_Regulatory_unit_top_genes-Unnamed_997
Caption: to various clusters using well-established sets of marker genes (Fig. 3c and Supplementary Data **1**)  Supplementary Data 1

Genes (45): SPC25, PRDM5, KIF22, CDCA3, H2BC3, ST7, KIF15, TMEM187, QSER1, PKMYT1, BRIP1, H1-1, H1-5, RASIP1, FANCM, H1-4, TYRO3, RAD51B, SLC39A1, H3C7, NUP37, NCAPG2, RAD18, KNL1, SPC24, H4C3, XRCC3, LRATD1, PBK, SEH1L, ZNG1E, H1-3, RRM2, COXFA4L2, SOSTDC1, FGFBP1, E2F8, ANKH, SLC7A6, TUBA4A, BTBD8, FEN1, HAUS7, PLAU, FANCG
Column: 41392_2023_1511_MOESM2_ESM.xlsx-E6b_Regulatory_unit_top_genes-Unnamed_998
Caption: to various clusters using well-established sets of marker genes (Fig. 3c and Supplementary Data **1**)  Supplementary Data 1

Genes (46): RFX3, TRERF1, NUDT4, DGKH, SIX4, GTF2I, YPEL5, CAMK2N1, TRNP1, PLEKHG7, WEE1, DYRK1B, FBXL20, SPSB1, UBE2H, FSTL1, KIAA0753, SNX16, NSUN7, JADE1, CCDC69, NINL, ZNF664, RNF169, CDS1, CRACDL, ZBTB4, B4GALT1, PKD1, ATG9B, MFAP3, ABCA13, SPATA13, MARCKS, TEAD1, ACKR4, BTBD3, PORCN, NDFIP2, MPZL3, GCNT3, IPMK, AIF1L, PDE9A, MXD1, TINCR
Column: 41392_2023_1511_MOESM2_ESM.xlsx-E6b_Regulatory_unit_top_genes-Unnamed_999
Caption: to various clusters using well-established sets of marker genes (Fig. 3c and Supplementary Data **1**)  Supplementary Data 1

Paper: PMC10256976 (part 19 of 42)
